Paper: PMC3341846
Gene lists read by software from the paper's tables and supplementary files (Rummagene). Names were converted to human gene symbols, whatever the organism studied; row order is not kept.

Column: nihms352873.nxml--Gene
Caption: stepwise model selection procedure to select the best set of markers to predict UC (**Table 4**)  Ulcerative colitis versus control association for MHC marker terms in best model identified with stepwise regressionP valueHLA-DRB1BRD2SKIV2LHLA-DQA1/HLA-DQB1MUC21NFKBIL1/LTAC2OR5V1/OR12D3HLA-DRAHLA-DQB1HLA-DQA2/HLA-DQB2HLA-BIP6K3
Genes (10): BRD2, C2, HLA-B, HLA-DQB1, HLA-DRA, HLA-DRB1, IP6K3, MUC21, OCA2, SKIC2
